Paper: PMC5945733
Source: Rummagene, which extracts columns of genes from supplementary tables. Genes are given as human symbols even where the study used another organism, and not in the table's order.

Column: 10549_2018_4683_MOESM4_ESM.docx-1-Base_Excision_Repair_Pathway
Caption: Supplementary material 4 (DOCX 36 kb)
Genes (17): APEX1 APEX2 CCNO FEN1 LIG3 MUTYH NEIL1 NEIL2 NEIL3 NTHL1 OGG1 PARP1 PARP2 PARP3 SMUG1 UNG XRCC1

Column: 10549_2018_4683_MOESM4_ESM.docx-2-Homologous_Recombination_pathway_Genes
Caption: Supplementary material 4 (DOCX 36 kb)
Genes (13): ATM BRCA1 BRCA2 DMC1 RAD21 RAD50 RAD51B RAD51C RAD51D RAD52 RAD54L XRCC2 XRCC3

Column: 10549_2018_4683_MOESM4_ESM.docx-3-Non-homologous_end_joining_pathway_Genes
Caption: Supplementary material 4 (DOCX 36 kb)
Genes (6): ATP23 LIG4 PRKDC XRCC4 XRCC5 XRCC6

Column: 10549_2018_4683_MOESM4_ESM.docx-4-Nucleotide_Excision_Repair_Pathway
Caption: Supplementary material 4 (DOCX 36 kb)
Genes (24): ATXN3 BRIP1 CCNH CDK7 DDB1 DDB2 ERCC1 ERCC2 ERCC3 ERCC4 ERCC5 ERCC6 ERCC8 LIG1 PNKP POLL RAD23A RAD23B RPA1 RPA3 SLK XAB2 XPA XPC

Column: 10549_2018_4683_MOESM4_ESM.docx-5-Other_related_Genes
Caption: Supplementary material 4 (DOCX 36 kb)
Genes (9): ATR EXO1 MGMT MMS19 MRE11 RAD18 TDG TOP3A TOP3B

Column: 10549_2018_4683_MOESM4_ESM.docx-6-Mismatch_Repair_pathway_Genes
Caption: Supplementary material 4 (DOCX 36 kb)
Genes (12): MLH1 MLH3 MPG MSH2 MSH3 MSH4 MSH5 MSH6 PMS1 PMS2 POLD3 TREX1
